Gene lists read by software from the paper's tables and supplementary files (Rummagene). Names were converted to human gene symbols, whatever the organism studied; row order is not kept.

Genes (7): GP2, GP6, S100A10, GTPBP1, GP9, GP5, CD36
Column: 12875_2017_Article_580.nxml--GPs
Caption: (PMs) (100% of PM participants), two LAs (100% of LA participants) and nine patients (**3**)  Characteristics of stakeholders interviewedGP1GP2GP3GP4GP5GP6GP7GP8GP9GP10GP11

Paper: PMC5324228
